Paper: PMC11821600
Gene lists read by software from the paper's tables and supplementary files (Rummagene). Names were converted to human gene symbols, whatever the organism studied; row order is not kept.

Column: fpsyg-15-1500036.nxml-Table_1-Participant_ID
Genes (10): ATP5PF F10 F11 F12 F2 F3 F5 F7 F8 F9
